Paper: PMC12770460
Source: Rummagene, which extracts columns of genes from supplementary tables. Genes are given as human symbols even where the study used another organism, and not in the table's order.

Column: 41598_2025_29435_MOESM1_ESM.docx-1-Gene
Genes (11): BAX, BCL2, CASP3, CPT1B, FABP3, PLIN2, SCD, SDHA, SOD1, SREBF1, YWHAZ
